Gene lists read by software from the paper's tables and supplementary files (Rummagene). Names were converted to human gene symbols, whatever the organism studied; row order is not kept.

Genes (6): BAG6 MSH5 PRB3 CLIC1 C6orf47 GPANK1
Column: v1.xml-Table_1-Groups_G

Paper: PMC3513922
